Paper: PMC8831986
Source: Rummagene, which extracts columns of genes from supplementary tables. Genes are given as human symbols even where the study used another organism, and not in the table's order.

Column: JCMM-26-1253.nxml--Gene_Symbol
Caption: 59 and prognosis 60 of gliomas, which prompts this pathway as potential therapeutic target. 6**1**  List of 12 predicted β‐catenin targetsAARSD1HOXB5ITGA6LRRC71MED19MED24METTL11BSMARCB1SMARCE1TAF6LTENT5AZNF281
Genes (12): AARSD1, HOXB5, ITGA6, LRRC71, MED19, MED24, NTMT2, SMARCB1, SMARCE1, TAF6L, TENT5A, ZNF281

Column: JCMM-26-1253-s001.xls-Supp_1-InteractorA
Caption: sets of feature data for a total of 459,361 gene pairs were generated (Table **S1**)  Table S1  Click here for additional data file
Genes (952): AARSD1, ABHD10, ACACA, ACAD10, ACLY, ACP6, ACTB, ACTR1A, ACTR2, ACTR6, ADAT2, AFG2B, AHCY, AHI1, AIFM1, AIRIM, AK3, AK6, ALDOA, ALG13, ALG2, ALKBH5, AMMECR1L, AMPD1, ANAPC15, ANAPC16, ANKRD11, ANKRD49, ANKS6, AP2A1, AP2M1, AP2S1, AQP7, ARF4, ARGLU1, ARL2, ARMC5, ARMC7, ARPC4, ARSI, ASNS, ATL2, ATP1A1, ATP5F1A, ATP5F1B, ATP5F1C, ATP5ME, ATP5MF, ATP6AP1, ATP6AP2, ATP6V0D1, ATP6V1A, ATP6V1B2, ATP6V1C1, ATP6V1E1, ATP6V1F, ATP6V1G1, ATP6V1H, ATP7A, ATR, B3GNT6, BCAN, BCL11B, BCL2L1, BCL2L2, BDH2, BET1, BNIPL, BRAF, BRAT1, BRD2, BRIX1, BTAF1, BUB1B, BUD13, BUD23, C11orf68, C19orf25, C1QTNF5, C3orf38, CACTIN, CALML6, CAND1, CAPNS1, CAPS, CAPZB, CBFB, CCDC6, CCNB1, CCND1, CCND2, CCNH, CCNL1, CCNT1, CD101, CD2BP2, CD300C, CDC25B, CDC26, CDC37, CDC40, CDCA5, CDIPT, CDK12, CDK4, CDS2, CEACAM19, CEMP1, CENPA, CENPE, CENPN, CENPP, CENPS, CENPW, CEP192, CEP55, CFL1, CFLAR, CGN, CHAF1A, CHCHD10, CHD4, CHEK1, CHERP, CHMP3, CHMP4B, CHMP5, CHMP6, CHTF8, CIAO1, CIAO3, CIAPIN1, CIART, CIMAP2, CIMIP2A, CINP, CLDN6, CLSPN, CLTC, CMPK1, CNIH2, CNOT11, CNOT3, COG1, COG3, COL5A2, COP1, COPE, COPG1, COPS3, COPS5, COPS6, COX5B, COX7C, CPSF4, CPSF6, CPSF7, CPT1A, CRKL, CRLS1, CSKMT, CSNK1A1, CSNK2B, CTBS, CTDNEP1, CTNNB1, CTNNBL1, CUL3, CUL7, CYB561, CYBRD1, DACH1, DAP3, DBF4, DBR1, DCLRE1B, DCST2, DCTN2, DCTN5, DDX11, DDX21, DDX23, DDX27, DDX39B, DDX3X, DDX42, DDX43, DDX59, DDX6, DENND2C, DHRS3, DHX32, DHX40, DHX9, DKC1, DNAAF10, DNAJC11, DNAJC9, DNLZ, DNM1L, DNM2, DOCK10, DPH3, DPP7, DSC2, DSCC1, DSN1, DTYMK, DUSP16, DUSP4, DVL3, DYNLT2B, DYRK1A, E2F6, EAF1, ECD, ECHDC2, ECHS1, ECT2, EDEM3, EDRF1, EED, EEF1B2, EEF1D, EEFSEC, EFL1, EFNA4, EGFR, EGLN1, EIF1, EIF1AX, EIF2B1, EIF2B3, EIF3A, EIF3D, EIF3F, EIF3G, EIF3H, EIF3M, EIF4A1, EIF4G2, EIF5, EIF5A, ELAC2, ELL, ELL3, ELMO2, ELP2, ELP3, ELP5, ELP6, EMC2, EMC3, EMC7, ENO1, EP300, EPAS1, ERC1, ESF1, ESS2, ETAA1, EXOSC4, EXOSC6, EXOSC8, EXOSC9, EXT1, FAAH, FAF2, FAM133B, FAM186A, FAM50A, FAM89B, FANCL, FBXO3, FBXO42, FBXO7, FBXW11, FDXR, FEN1, FERMT2, FERMT3, FGFR1, FIP1L1, FOCAD, FOSL1, FOXK1, FPGS, GABPB2, GADD45GIP1, GAK, GAPDH, GATA3, GEMIN4, GEMIN6, GET4, GFER, GFM1, GGNBP2, GGPS1, GGT5, GIGYF1, GIMAP1, GIPR, GIT2, GJB4, GLRX3, GLRX5, GMNN, GMPPB, GMPS, GNB1L, GOLT1B, GOSR1, GOSR2, GPKOW, GPN2, GPX4, GSDMB, GSPT1, GSTM4, GSX2, GTF2A1, GTF2A2, GTF3C5, GTPBP4, GUCA1A, GUK1, HAPSTR1, HAS2, HAUS1, HAUS3, HAUS7, HDAC3, HDHD3, HEATR3, HECTD1, HGS, HIF1AN, HIRA, HJURP, HK1, HMGCR, HMGCS1, HMGXB3, HNRNPA0, HNRNPH1, HNRNPL, HNRNPU, HOXA9, HOXB5, HOXB9, HOXC5, HRK, HSD11B1L, HSD17B10, HSD17B12, HSPA8, HSPA9, HSPE1, HTATSF1, HUS1, HUWE1, HYI, IARS2, ICAM5, ICE1, ICE2, IFI44L, IFITM3, IFT57, IGBP1, IGFL3, IK, IL36R, ILF2, ILF3, INPP4A, INTS13, INTS14, INTS3, INTS5, INTS6, INTS7, IP6K1, IPO11, IPO13, ISY1, ITGA2B, ITGA3, ITGA6, ITGAV, ITGB1, ITGB5, ITGB6, ITPK1, ITPR3, JAG1, JAZF1, JUN, KCMF1, KCNC1, KCNK13, KCTD10, KDM2A, KDM5A, KDM8, KEAP1, KIF18A, KIF18B, KIF22, KIF4A, KIN, KLF5, KLHL22, KMT2D, KTI12, L1CAM, LAMTOR3, LARP1, LARP6, LARS2, LAS1L, LCE3A, LCE5A, LDAH, LDHB, LIMD2, LLPH, LMNA, LMTK1, LRIG3, LRPPRC, LRRC10B, LRRC71, LSM10, LSM6, LTBP3, LTO1, LUC7L2, LY6K, LYPD1, LYRM4, MAD2L1, MAD2L2, MAGOH, MAML1, MAML2, MAP2K2, MAP6D1, MAT2A, MAU2, MAX, MBD6, MBTPS1, MCL1, MCM3AP, MCOLN2, MCTP1, MED1, MED12, MED16, MED19, MED20, MED24, MED26, MED9, MEF2C, METAP1, METAP2, METTL14, METTL16, METTL25, MFAP1, MFN2, MIA3, MIB2, MIEF2, MIEN1, MIPEP, MIS18A, MIS18BP1, MMACHC, MNAT1, MPHOSPH10, MRE11, MRM1, MRPL12, MRPL15, MRPL16, MRPL2, MRPL20, MRPL22, MRPL33, MRPL39, MRPL4, MRPL55, MRPS21, MRPS24, MRPS5, MRTO4, MSI1, MST1, MSTO1, MTG2, MTHFD2L, MTOR, MTPAP, MUS81, MVD, MVK, MYC, MYCN, MYH9, NACA, NAE1, NAPG, NARS2, NBAS, NBL1, NCAPD3, NCAPG2, NCAPH2, NCKAP1, NDC1, NDOR1, NDRG2, NDUFC2, NEDD8, NELFA, NELFB, NELFCD, NEURL4, NF2, NIPBL, NKAP, NLE1, NMT1, NOC4L, NOL6, NOP16, NOP56, NOP58, NPLOC4, NPM1, NRBP1, NRDE2, NSMCE2, NTMT2, NUBP1, NUDT22, NUF2, NUP133, NUP155, NUP205, NUP35, NUP43, NUP50, NXPE3, OAS1, OGT, OIP5, ORC1, ORC3, ORC6, P3H4, PABPC1, PAQR8, PARP1, PARP10, PAXIP1, PCBP1, PCBP2, PCF11, PCGF5, PCID2, PCYT1A, PDAP1, PDCD2, PDCD6IP, PDRG1, PELO, PFDN4, PFDN6, PFKFB4, PFN1, PGAM1, PGD, PGS1, PIK3C3, PKM, PKMYT1, PKN3, PLEKHB1, PLEKHN1, PLK4, PLRG1, PMF1, PMPCA, PMPCB, PMVK, PNN, PNPT1, POLE2, POLR1B, POLR2E, POLR3B, POLR3H, POLRMT, POP5, POP7, POU6F1, PPIE, PPP1CA, PPP1R11, PPP1R12A, PPP1R15B, PPP1R2, PPP1R7, PPP1R8, PPP2CA, PPP2R1A, PPP2R2A, PPP2R5B, PPP4R2, PPP6C, PPWD1, PRC1, PRKAA2, PRKAR1B, PRMT1, PRMT5, PRPF39, PRR12, PRR22, PSD4, PSMA3, PSMB5, PSMB6, PSMB7, PSMC2, PSMD1, PSMD2, PSMD3, PSMG1, PSPC1, PSTK, PTK2, PTPA, PTPMT1, PTPN23, PTTG1, PUM3, PYROXD1, QRSL1, RAB17, RAB43, RAB6A, RAC1, RAD17, RAD51, RAD51C, RAD51D, RAD9A, RAE1, RALY, RARG, RARS2, RASAL1, RASD2, RASGRP2, RBBP4, RBM14, RBM17, RBM34, RBM39, RBM42, RBM48, RCC1, RFC3, RFC5, RFK, RHEB, RHOT1, RIC1, RIOK2, RMP64, RNF224, RNMT, RNPS1, ROMO1, RPA2, RPAIN, RPAP1, RPAP3, RPF2, RPL15, RPL18A, RPL35, RPL36A, RPL5, RPLP1, RPP21, RPP25L, RPRD1B, RPS19, RPS20, RPS23, RPS5, RRS1, RTCB, RUVBL2, SAMM50, SAP30BP, SARS2, SART1, SASS6, SBDS, SCAP, SCD, SCFD1, SCRT1, SDHB, SEC23A, SEC23B, SEH1L, SELENBP1, SEM1, SERP1, SETD7, SF3B2, SF3B3, SFTPB, SGO1, SGSM2, SH3GL1, SHOC2, SIN3A, SKIC8, SLC20A1, SLC25A3, SLC35B2, SLC7A4, SLC7A6OS, SMARCA2, SMARCB1, SMARCE1, SMC2, SMC3, SMC4, SMC6, SMG6, SMG7, SNAPC2, SNAPC3, SNF8, SNIP1, SNRNP48, SNRPB, SNRPB2, SOD1, SOD2, SON, SORT1, SOX3, SPC25, SPCS2, SPRTN, SPTLC1, SRBD1, SRP14, SRSF10, SRSF11, SRSF4, STAT5B, STIL, STIM1, STK11, STN1, STRAP, STX18, SUGP2, SUMO2, SUN2, SUPT20H, SUPT4H1, SUPT5H, SUPT6H, SURF4, TAC3, TACC3, TADA1, TAF6, TAF6L, TANGO6, TARDBP, TARS2, TBCB, TBL3, TBX15, TBX18, TCEAL4, TCOF1, TEAD1, TEAD4, TEDC2, TEFM, TEKT4, TENT5A, TERF1, TFDP1, TGS1, THAP1, THAP11, THAP7, THG1L, THOC1, TICRR, TIGD3, TIMM10, TIMM8A, TIMM9, TIPARP, TMA16, TMED10, TMED2, TMEM161A, TMX2, TNPO3, TOE1, TOMM20, TOMM40, TOP1, TOPBP1, TP53I3, TP53RK, TP63, TPH2, TPI1, TPRKB, TPX2, TRAF2, TRAIP, TRAPPC1, TRAPPC13, TRAPPC8, TRIAP1, TRIB2, TRMT1, TRMT5, TRMT61A, TRNT1, TRPC4AP, TRRAP, TRUB2, TSG101, TSPAN1, TTC4, TTI2, TTK, TUBA1B, TUBB, TUBD1, TUBG1, TWIST2, TXN, TXNRD1, UACA, UAP1L1, UBA3, UBA5, UBAP1, UBE2C, UBE2D3, UBE2I, UBE2L3, UBE2M, UBE2N, UBE3A, UBFD1, UBIAD1, UBR3, UBR4, UCHL5, UFC1, UFD1, UFL1, UFM1, UNC50, UPF2, UQCC3, UQCRFS1, URB1, URM1, UROD, USP10, USP30, USP32, USP37, VARS2, VHL, VMA22, VPS18, VPS37C, VPS41, VPS52, VPS54, WBP11, WDR1, WDR12, WDR24, WDR48, WDR54, WDR55, WDR7, WDR73, WDR76, WDR77, WDR82, WDR88, WDR89, WDTC1, WIPF2, WNK1, WTAP, WWTR1, XPO5, XRCC3, XRCC6, XRN1, XRN2, YKT6, YPEL5, YRDC, YWHAE, YWHAZ, ZAR1, ZC3H18, ZC3H3, ZCRB1, ZDHHC3, ZER1, ZFAND1, ZFP91, ZMAT2, ZMYND8, ZNF124, ZNF281, ZNF468, ZNF469, ZNF492, ZNF526, ZNF69

Column: JCMM-26-1253-s001.xls-Supp_1-InteractorB
Caption: sets of feature data for a total of 459,361 gene pairs were generated (Table **S1**)  Table S1  Click here for additional data file
Genes (951): ACACA, ACLY, ACTR1A, ACTR6, ADAT2, AFG2B, AHCY, AHI1, AIFM1, AIRIM, AK6, ALDOA, ALG13, ALG2, ALKBH5, AMMECR1L, AMPD1, ANAPC15, ANAPC16, ANKRD11, ANKRD49, ANKS6, AP2A1, AP2M1, AP2S1, ARF4, ARGLU1, ARL2, ARMC5, ARMC7, ARPC4, ARSI, ASNS, ATL2, ATP1A1, ATP5F1A, ATP5F1B, ATP5F1C, ATP5ME, ATP5MF, ATP6AP1, ATP6AP2, ATP6V0D1, ATP6V1A, ATP6V1B2, ATP6V1C1, ATP6V1E1, ATP6V1F, ATP6V1G1, ATP6V1H, ATP7A, ATR, B3GNT6, BCAN, BCL11B, BCL2L1, BCL2L2, BDH2, BET1, BNIPL, BRAF, BRAT1, BRD2, BRIX1, BTAF1, BUB1B, BUD13, BUD23, C11orf68, C19orf25, C1QTNF5, C3orf38, CACTIN, CALML6, CAND1, CAPNS1, CAPS, CAPZB, CBFB, CCDC6, CCNB1, CCND1, CCND2, CCNH, CCNL1, CCNT1, CD101, CD2BP2, CD300C, CDC25B, CDC26, CDC37, CDC40, CDCA5, CDIPT, CDK12, CDK4, CDS2, CEACAM19, CEMP1, CENPA, CENPE, CENPN, CENPP, CENPS, CENPW, CEP192, CEP55, CFL1, CFLAR, CGN, CHAF1A, CHCHD10, CHD4, CHEK1, CHERP, CHMP3, CHMP4B, CHMP5, CHMP6, CHTF8, CIAO1, CIAO3, CIAPIN1, CIART, CIMAP2, CIMIP2A, CINP, CLDN6, CLSPN, CLTC, CMPK1, CNIH2, CNOT11, CNOT3, COG1, COG3, COL5A2, COP1, COPE, COPG1, COPS3, COPS5, COPS6, COX5B, COX7C, CPSF4, CPSF6, CPSF7, CPT1A, CRKL, CRLS1, CSKMT, CSNK1A1, CSNK2B, CTBS, CTDNEP1, CTNNB1, CTNNBL1, CUL3, CUL7, CYB561, CYBRD1, DACH1, DAP3, DBF4, DBR1, DCLRE1B, DCST2, DCTN2, DCTN5, DDX11, DDX21, DDX23, DDX27, DDX39B, DDX3X, DDX42, DDX43, DDX59, DDX6, DENND2C, DHRS3, DHX32, DHX40, DHX9, DKC1, DNAAF10, DNAJC11, DNAJC9, DNLZ, DNM1L, DNM2, DOCK10, DPH3, DPP7, DSC2, DSCC1, DSN1, DTYMK, DUSP16, DUSP4, DVL3, DYNLT2B, DYRK1A, E2F6, EAF1, ECD, ECHDC2, ECHS1, ECT2, EDEM3, EDRF1, EED, EEF1B2, EEF1D, EEFSEC, EFL1, EFNA4, EGFR, EGLN1, EIF1, EIF1AX, EIF2B1, EIF2B3, EIF3A, EIF3D, EIF3F, EIF3G, EIF3H, EIF3M, EIF4A1, EIF4G2, EIF5, EIF5A, ELAC2, ELL, ELL3, ELMO2, ELP2, ELP3, ELP5, ELP6, EMC2, EMC3, EMC7, ENO1, EP300, EPAS1, ERC1, ESF1, ESS2, ETAA1, EXOSC4, EXOSC6, EXOSC8, EXOSC9, EXT1, FAAH, FAF2, FAM133B, FAM186A, FAM50A, FAM89B, FANCL, FBXO3, FBXO42, FBXO7, FBXW11, FDXR, FEN1, FERMT2, FERMT3, FGFR1, FIP1L1, FOCAD, FOSL1, FOXK1, FPGS, GABPB2, GADD45GIP1, GAK, GAPDH, GATA3, GEMIN4, GEMIN6, GET4, GFER, GFM1, GGNBP2, GGPS1, GGT5, GIGYF1, GIMAP1, GIPR, GIT2, GJB4, GLRX3, GLRX5, GMNN, GMPPB, GMPS, GNB1L, GOLT1B, GOSR1, GOSR2, GPKOW, GPN2, GPX4, GSDMB, GSPT1, GSTM4, GSX2, GTF2A1, GTF2A2, GTF3C5, GTPBP4, GUCA1A, GUK1, HAPSTR1, HAS2, HAUS1, HAUS3, HAUS7, HDAC3, HDHD3, HEATR3, HECTD1, HGS, HIF1AN, HIRA, HJURP, HK1, HMGCR, HMGCS1, HMGXB3, HNRNPA0, HNRNPH1, HNRNPL, HNRNPU, HOXA9, HOXB5, HOXB9, HOXC5, HRK, HSD11B1L, HSD17B10, HSD17B12, HSPA8, HSPA9, HSPE1, HTATSF1, HUS1, HUWE1, HYI, IARS2, ICAM5, ICE1, ICE2, IFI44L, IFITM3, IFT57, IGBP1, IGFL3, IK, IL36R, ILF2, ILF3, INPP4A, INTS13, INTS14, INTS3, INTS5, INTS6, INTS7, IP6K1, IPO11, IPO13, ISY1, ITGA2B, ITGA3, ITGA6, ITGAV, ITGB1, ITGB5, ITGB6, ITPK1, ITPR3, JAG1, JAZF1, JUN, KCMF1, KCNC1, KCNK13, KCTD10, KDM2A, KDM5A, KDM8, KEAP1, KIF18A, KIF18B, KIF22, KIF4A, KIN, KLF5, KLHL22, KMT2D, KRABD5, KTI12, L1CAM, LAMTOR3, LARP1, LARP6, LARS2, LAS1L, LCE3A, LCE5A, LDAH, LDHB, LIMD2, LLPH, LMNA, LMTK1, LRIG3, LRPPRC, LRRC10B, LRRC71, LSM10, LSM6, LTBP3, LTO1, LUC7L2, LY6K, LYPD1, LYRM4, MAD2L1, MAD2L2, MAGOH, MAML1, MAML2, MAP2K2, MAP6D1, MAT2A, MAU2, MAX, MBD6, MBTPS1, MCL1, MCM3AP, MCOLN2, MCTP1, MED1, MED12, MED16, MED19, MED20, MED24, MED26, MED9, MEF2C, METAP1, METAP2, METTL14, METTL16, METTL25, MFAP1, MFN2, MIA3, MIB2, MIEF2, MIEN1, MIPEP, MIS18A, MIS18BP1, MMACHC, MNAT1, MPHOSPH10, MRE11, MRM1, MRPL12, MRPL15, MRPL16, MRPL2, MRPL20, MRPL22, MRPL33, MRPL39, MRPL4, MRPL55, MRPS21, MRPS24, MRPS5, MRTO4, MSI1, MST1, MSTO1, MTG2, MTHFD2L, MTOR, MTPAP, MUS81, MVD, MVK, MYC, MYCN, MYH9, NACA, NAE1, NAPG, NARS2, NBAS, NBL1, NCAPD3, NCAPG2, NCAPH2, NCKAP1, NDC1, NDOR1, NDRG2, NDUFC2, NEDD8, NELFA, NELFB, NELFCD, NEURL4, NF2, NIPBL, NKAP, NLE1, NMT1, NOC4L, NOL6, NOP16, NOP56, NOP58, NPLOC4, NPM1, NRBP1, NRDE2, NSMCE2, NTMT2, NUBP1, NUDT22, NUF2, NUP133, NUP155, NUP205, NUP35, NUP43, NUP50, NXPE3, OAS1, OGT, OIP5, ORC1, ORC3, ORC6, P3H4, PABPC1, PAQR8, PARP1, PARP10, PAXIP1, PCBP1, PCBP2, PCF11, PCGF5, PCID2, PCYT1A, PDAP1, PDCD2, PDCD6IP, PDRG1, PELO, PFDN4, PFDN6, PFKFB4, PFN1, PGAM1, PGD, PGS1, PIK3C3, PKM, PKMYT1, PKN3, PLEKHB1, PLEKHN1, PLK4, PLRG1, PMF1, PMPCA, PMPCB, PMVK, PNN, PNPT1, POLE2, POLR1B, POLR2E, POLR3B, POLR3H, POLRMT, POP5, POP7, POU6F1, PPIE, PPP1CA, PPP1R11, PPP1R12A, PPP1R15B, PPP1R2, PPP1R7, PPP1R8, PPP2CA, PPP2R1A, PPP2R2A, PPP2R5B, PPP4R2, PPP6C, PPWD1, PRC1, PRKAA2, PRKAR1B, PRMT1, PRMT5, PRPF39, PRR12, PRR22, PSD4, PSMA3, PSMB5, PSMB6, PSMB7, PSMC2, PSMD1, PSMD2, PSMD3, PSMG1, PSPC1, PSTK, PTK2, PTPA, PTPMT1, PTPN23, PTTG1, PUM3, PYROXD1, QRSL1, RAB17, RAB43, RAB6A, RAC1, RAD17, RAD51, RAD51C, RAD51D, RAD9A, RAE1, RALY, RARG, RARS2, RASAL1, RASD2, RASGRP2, RBBP4, RBM14, RBM17, RBM34, RBM39, RBM42, RBM48, RCC1, RFC3, RFC5, RFK, RHEB, RHOT1, RIC1, RIOK2, RMP64, RNF224, RNMT, RNPS1, ROMO1, RPA2, RPAIN, RPAP1, RPAP3, RPF2, RPL15, RPL18A, RPL35, RPL36A, RPL5, RPLP1, RPP21, RPP25L, RPRD1B, RPS19, RPS20, RPS23, RPS5, RRS1, RTCB, RUVBL2, SAMM50, SAP30BP, SARS2, SART1, SASS6, SBDS, SCAP, SCD, SCFD1, SCRT1, SDHB, SEC23A, SEC23B, SEH1L, SELENBP1, SEM1, SERP1, SETD7, SF3B2, SF3B3, SFTPB, SGO1, SGSM2, SH3GL1, SHOC2, SIN3A, SKIC8, SLC20A1, SLC25A3, SLC35B2, SLC7A4, SLC7A6OS, SMARCA2, SMARCB1, SMARCE1, SMC2, SMC3, SMC4, SMC6, SMG6, SMG7, SNAPC2, SNAPC3, SNF8, SNIP1, SNRNP48, SNRPB, SNRPB2, SOD1, SOD2, SON, SORT1, SOX3, SPC25, SPCS2, SPRTN, SPTLC1, SRBD1, SRP14, SRSF10, SRSF11, SRSF4, STAT5B, STIL, STIM1, STK11, STN1, STRAP, STX18, SUGP2, SUMO2, SUN2, SUPT20H, SUPT4H1, SUPT5H, SUPT6H, SURF4, TAC3, TACC3, TADA1, TAF6, TAF6L, TANGO6, TARDBP, TARS2, TBCB, TBL3, TBX15, TBX18, TCEAL4, TCOF1, TEAD1, TEAD4, TEDC2, TEFM, TEKT4, TENT5A, TERF1, TFDP1, TGS1, THAP1, THAP11, THAP7, THG1L, THOC1, TICRR, TIGD3, TIMM10, TIMM8A, TIMM9, TIPARP, TMA16, TMED10, TMED2, TMEM161A, TMX2, TNPO3, TOE1, TOMM20, TOMM40, TOP1, TOPBP1, TP53I3, TP53RK, TP63, TPH2, TPI1, TPRKB, TPX2, TRAF2, TRAIP, TRAPPC1, TRAPPC13, TRAPPC8, TRIAP1, TRIB2, TRMT1, TRMT5, TRMT61A, TRNT1, TRPC4AP, TRRAP, TRUB2, TSG101, TSPAN1, TTC4, TTI2, TTK, TUBA1B, TUBB, TUBD1, TUBG1, TWIST2, TXN, TXNRD1, UACA, UAP1L1, UBA3, UBA5, UBAP1, UBE2C, UBE2D3, UBE2I, UBE2L3, UBE2M, UBE2N, UBE3A, UBFD1, UBIAD1, UBR3, UBR4, UCHL5, UFC1, UFD1, UFL1, UFM1, UNC50, UPF2, UQCC3, UQCRFS1, URB1, URM1, UROD, USP10, USP30, USP32, USP37, VARS2, VHL, VMA22, VPS18, VPS37C, VPS41, VPS52, VPS54, WBP11, WDR1, WDR12, WDR24, WDR48, WDR54, WDR55, WDR7, WDR73, WDR76, WDR77, WDR82, WDR88, WDR89, WDTC1, WIPF2, WNK1, WTAP, WWTR1, XPO5, XRCC3, XRCC6, XRN1, XRN2, YKT6, YPEL5, YRDC, YWHAE, YWHAZ, ZAR1, ZBTB35, ZC3H18, ZC3H3, ZCRB1, ZDHHC3, ZER1, ZFAND1, ZFP91, ZMAT2, ZMYND8, ZNF124, ZNF281, ZNF468, ZNF469, ZNF492, ZNF526, ZNF69, ZNF695, ZNF830, ZPR1, ZSCAN10, ZWINT
